Gene lists read by software from the paper's tables and supplementary files (Rummagene). Names were converted to human gene symbols, whatever the organism studied; row order is not kept.

Genes (14): ATP5PF, C5, C6, F8, C4A, C2, BRI3, C7, C3, F7, F5, F3, F2, OR6A2
Column: viruses-12-00535-s001.xlsx-Viral_titre_Ct_values-Sample_No
Caption: Click here for additional data file

Paper: PMC7290678
